Paper: PMC5399393 (part 2 of 11)
Gene lists read by software from the paper's tables and supplementary files (Rummagene). Names were converted to human gene symbols, whatever the organism studied; row order is not kept.

Column: 12864_2017_3667_MOESM13_ESM.xlsx-Total_NBC-Total_number_of_network-based_candidates
Caption: conditions, 74 are present in 7 or more siblings, 29 in 8 or more, **13**  Complete list of NBC, along with their q-values, MDAG interactors and comorbid disorders where they are present. Also, NBC significantly differentially expressed in each dataset and in all the three datasets. (XLSX 185 kb)
Genes (1792): ABCA1 ABCB4 ABCB6 ABCC1 ABCC2 ABCC5 ABCC6 ABCC9 ABCD3 ABCD4 ABCG1 ABCG2 ABL1 ABLIM1 ACACA ACACB ACADM ACAN ACAP2 ACE ACHE ACKR1 ACLY ACOX3 ACP1 ACSL4 ACSL6 ACSM1 ACSS3 ACTN2 ACVR1 ACVR1B ADAM10 ADAM15 ADAM17 ADAM22 ADAM28 ADAMTS1 ADAMTS4 ADCY2 ADCY3 ADCY4 ADCY6 ADCY7 ADCY8 ADCY9 ADCYAP1 ADCYAP1R1 ADGRA3 ADGRB2 ADGRB3 ADGRG1 ADGRG6 ADGRL3 ADGRV1 ADIPOQ ADM ADORA1 ADORA2B ADRA1A ADRA1D ADRA2B ADRA2C ADRB1 ADRB3 ADSS2 AFF1 AFG3L2 AFP AGER AGO1 AGT AGTR1 AGXT2 AHCY AHR AHRR AHSG AIRE AJAP1 AKAP1 AKAP13 AKAP5 AKAP6 AKAP9 AKR1C1 AKR1C2 AKR1C3 AKR1C4 AKR1D1 AKT1 AKT2 AKTIP ALDH18A1 ALDH1A1 ALDH1A2 ALDH2 ALDH3A2 ALDH9A1 ALG13 ALK ALKBH3 ALOX12 ALOX15B ALOX5 AMBP AMBRA1 AMH ANGPT1 ANKH ANKK1 ANO2 ANO3 ANPEP ANXA5 ANXA7 AP3B1 AP3B2 AP3M1 AP3M2 AP4B1 APBA1 APBA3 APBB2 APEX1 APOA4 APOA5 APOB APOC3 APOD APOL1 APOL2 APOL4 APOL5 APOL6 APPL1 AQP4 ARHGAP18 ARHGAP32 ARHGAP4 ARHGEF11 ARHGEF19 ARHGEF5 ARHGEF6 ARID1A ARID4A ARID4B ARID5A ARNT ARPP21 ARRB1 ARRB2 ARSA ARVCF ASB13 ASCL1 ASIC1 ASPM ASXL1 ATF2 ATF4 ATF5 ATF7IP ATF7IP2 ATM ATN1 ATP13A4 ATP1A1 ATP1A2 ATP1A3 ATP1B1 ATP1B2 ATP2A2 ATP2B1 ATP2B3 ATP2B4 ATP7A ATP7B ATXN2 ATXN2L ATXN3 AVPR2 AXIN1 AXIN2 B3GALNT2 B3GAT1 BAAT BABAM1 BABAM2 BACE1 BACE2 BAD BAG1 BAG3 BAP1 BBS9 BCAN BCHE BCL2L14 BCL9 BCR BDKRB1 BDKRB2 BEX3 BHLHE40 BHLHE41 BICD2 BLK BLOC1S6 BMAL1 BMAL2 BMP15 BMP2 BMP4 BMP6 BMP7 BMPR2 BNIP2 BNIP3L BRAP BRCA1 BRD1 BSN BTG2 C1QA C1QB C3 C5 C9orf72 CA2 CA3 CABIN1 CACNA1A CACNA1E CACNA2D1 CACNA2D4 CACNB4 CACNG2 CACNG3 CACNG5 CAD CADM3 CALCA CALCB CALCOCO1 CALHM1 CALY CAMK1 CAMK1D CAMK2A CAMK2G CAMKK2 CAMKV CAPN10 CAPN14 CAPN6 CASKIN1 CASP8 CAT CAV1 CBL CBLN2 CBR1 CC2D2A CCDC22 CCDC6 CCDC60 CCDC88A CCKAR CCKBR CCN4 CCNC CCND2 CCNG2 CCR2 CCR3 CCR5 CCR6 CD14 CD1C CD274 CD2AP CD33 CD34 CD36 CD3E CD4 CD40 CD46 CD48 CD55 CD68 CD82 CDC25A CDC25B CDC42 CDH1 CDH12 CDH13 CDH17 CDH2 CDH7 CDK5R1 CDKN1A CDKN2A CDKN2B CDKN2C CEACAM21 CEACAM6 CELF1 CELF2 CELSR1 CENPC CERT1 CES1 CFB CFH CGNL1 CHAT CHGA CHGB CHI3L1 CHKB CHL1 CHRFAM7A CHRM1 CHRM2 CHRM4 CHRNA1 CHRNA2 CHRNA3 CHRNA5 CHRNA6 CHRNA9 CHRNB1 CHRNB2 CHRNB4 CHRND CHRNE CHRNG CHST2 CIITA CIT CLASP2 CLCN1 CLCN2 CLCN3 CLCN4 CLCN5 CLCN6 CLCN7 CLDN11 CLDN16 CLDN5 CLINT1 CLIP1 CLSTN2 CLU CMYA5 CNBP CNKSR2 CNNM2 CNOT3 CNP CNTF CNTFR CNTN1 CNTN2 CNTNAP1 COL25A1 COL2A1 COL4A4 COL5A1 COL6A1 COL6A2 COL7A1 CORO1A CORT CP CPAP CPD CPLX1 CPLX3 CPLX4 CPM CPN2 CPQ CPS1 CPT1A CPT1B CPT2 CPVL CR1 CRAT CRBN CREB1 CREB3 CRELD1 CREM CRH CRHBP CRHR1 CRHR2 CRIPT CRLF2 CRPPA CRTC2 CRY1 CRY2 CSF2 CSF2RA CSF2RB CSH2 CSMD2 CSNK1G2 CSNK2A1 CSPG5 CSTB CTF1 CTLA4 CTNNA1 CTNNA2 CTNNAL1 CTNND1 CTNND2 CTSD CUL4B CUL7 CUX1 CXCL16 CYBA CYBB CYFIP2 CYLD CYP11B2 CYP1A2 CYP24A1 CYP26A1 CYP26B1 CYP26C1 CYP27B1 CYP2A6 CYP2B6 CYP2C19 CYP2C8 CYP2C9 CYP2E1 CYP2R1 CYP3A4 CYP3A5 CYP3A7 CYREN DAAM1 DAB2 DACT1 DAD1 DAG1 DAXX DBI DBP DCC DCDC2 DCLK1 DDIT3 DDR1 DDR2 DDX6 DET1 DGCR8 DGKB DGKH DGKI DGKZ DHFR DICER1 DIRAS2 DKK1 DKK4 DLG1 DLG5 DLGAP1 DLGAP4 DMRT1 DNMT1 DNMT3A DNMT3B DOCK1 DOK5 DPP4 DPY19L3 DPYSL2 DROSHA DSE DSP DTNA DUSP1 DUSP6 DVL2 DYM DYNC1H1 EBF1 EBF2 ECE1 EDN1 EDN2 EDN3 EDNRA EDNRB EEF1A1 EFHC1 EFNB2 EFTUD2 EGFR EGR1 EGR3 EGR4 EHMT2 EIF2AK4 EIF3D EIF3H EIF4A3 EIF4EBP1 EIF4G3 ELAVL2 ELN ELOVL2 ELOVL4 ELP3 ELP4 EMX2 EN1 ENPEP ENPP1 EPHA1 EPHA3 EPHA5 EPHB1 EPHX1 EPHX2 EPM2A EPO EPOR ERBB3 ERBIN ERCC2 EREG ESCO2 ESS2 ETS2 ETV5 ETV6 EXOSC3 F2 F3 F5 FA2H FAAH FABP2 FABP4 FADS1 FADS2 FAH FARS2 FAS FASN FBN1 FBP1 FBXL3 FBXO45 FCGR1A FCGR2A FCGR3A FEZ1 FGF1 FGF10 FGF14 FGF2 FGF9 FGFBP1 FGFR1 FGFR2 FGFR3 FH FHOD3 FKBP5 FKRP FKTN FLCN FLNA FLNB FLNC FLRT2 FLRT3 FLT3 FMO3 FN1 FOS FOXC1 FOXO3 FOXQ1 FREM3 FRZB FSHR FSTL1 FTMT FTO FTSJ1 FXN FXR1 FXR2 FXYD6 FYTTD1 FZD2 FZD3 FZD9 GAB1 GABARAP GABBR1 GABRB2 GABRE GABRG2 GABRP GABRR1 GABRR2 GABRR3 GADD45A GADL1 GAL GALC GALR1 GALR2 GALR3 GATA1 GATA4 GATA5 GBA1 GCG GCK GCLC GCLM GDF2 GDF7 GDF9 GDI1 GDNF GFRA1 GFRA2 GGT1 GH1 GHR GHRH GHRHR GIPR GIT1 GJA1 GJA8 GJB2 GJB6 GLI2 GLI3 GLP1R GLRA1 GLRA3 GLRB GLS GLS2 GLUD1 GLUD2 GLUL GMFB GMPS GNA11 GNA12 GNA13 GNAI2 GNAL GNAQ GNB3 GNG2 GNL3 GNPAT GNPDA2 GNRH1 GNRH2 GNRHR GOLPH3 GPBAR1 GPC1 GPC3 GPC5 GPHA2 GPI GPR17 GPR176 GPR50 GPR6 GPR85 GPR88 GPRIN2 GPX3 GRB10 GRB2 GRIA1 GRIA2 GRIA4 GRIK1 GRIK4 GRIK5 GRIN2C GRIN2D GRIN3A GRIN3B GRK2 GRK3 GRK5 GRK6 GRM2 GRM3 GRM6 GRN GRP GSK3A GSR GSS GSTA1 GSTA3 GSTA4 GSTA5 GSTM3 GSTM4 GSTO1 GSTT1 GSTT2 GSTZ1 GTF2H1 GTF2IRD1 GULP1 GYS2 H1-5 H2AC11 H2BC11 H3-3A HABP2 HACD2 HAGH HAPLN2 HCN2 HCN4 HDAC10 HDAC11 HDAC2 HDAC3 HDAC5 HDAC9 HDC HHAT HIF1A HINT1 HIPK3 HK1 HLA-C HLA-DOA HLA-DPB1 HLA-DQA1 HLA-DQA2 HLA-DQB1 HLA-DRB5 HLA-E HLA-G HMG20A HMGA2 HMGB1 HMGCS2 HMX3 HNF1A HNF4A HNMT HNRNPU HOMER2 HOMER3 HP HPS4 HPSE HRH1 HRH2 HRH3 HRH4 HS3ST2 HSD11B2 HSD17B1 HSD17B12 HSD3B1 HSD3B2 HSP90B1 HSPA1A HSPA1B HSPA1L HSPA4 HSPA5 HSPA8 HSPD1 HSPG2 HTR1F HTR3D HTR3E HTRA1 HTT ICAM1 ICOSLG ID2 IDE IDH1 IDH2 IDO1 IDO2 IFNA1 IFNA21 IFNAR1 IFNG IFNGR1 IFNL3 IFNLR1 IFNW1 IFT54 IGF1R IGF2BP2 IGF2R IGFBP1 IGFBP3 IGFBP7 IKBKE IKZF1 IL10RA IL10RB IL11 IL12A IL12B IL12RB1 IL13 IL17A IL17RA IL18 IL18BP IL18RAP IL19 IL1A IL1B IL1R1 IL20 IL21 IL23R IL24 IL2RB IL3 IL33 IL3RA IL4R IL6R IL9 IMPA1 IMPA2 IMPDH2 INHA INHBA INPP4B INPP5B INSIG2 INSR IRF5 IRS1 IRS2 IRS4 ISL1 ITGA1 ITGA3 ITGA8 ITGA9 ITGAM ITGAV ITGB1 ITGB2 ITGB8 ITIH3 ITIH4 ITK ITPR2 JAG1 JAG2 JAK2 JUN KALRN KAT6B KCNAB1 KCNE1 KCNE2 KCNH1 KCNH2 KCNH5 KCNH7 KCNIP4 KCNJ11 KCNJ5 KCNJ6 KCNJ9 KCNK2 KCNQ1 KCTD12 KCTD7 KDR KHDRBS3 KIAA0319 KIF13A KIF1A KIF2A KIF3A KIF4A KL KLF13 KLF5 KLF6 KMT2A KNG1 KNTC1 KPNA1 KPNA3 KRAS KREMEN1 KRIT1 KSR2 KYAT3 LAMB2 LARGE1 LAT LCN2 LDHA LDHB LDLR LEF1 LGI1 LIF LIFR LIN7A LIN7C LMO1 LMO4 LMX1A LPAR1 LPL LPO LRP1 LRPAP1 LRRC15 LRRK2 LRRTM1 LRRTM2 LRRTM3 LRRTM4 LSM1 LTA4H LYN LYRM4 MAB21L1 MAD1L1 MAG MAGI1 MAGI2 MAP1A MAP1B MAP2K5 MAP3K3 MAP3K7 MAPK14 MAPK4 MAPK8 MAPK8IP1 MAPKAPK3 MAT1A MAT2A MATK MAX MB MBD2 MC1R MC2R MC5R MCAT MCHR2 MCL1 MDK MDM2 MDM4 ME2 MED15 MEFV MEGF10 MEIS1 MEIS2 MEP1A MFAP4 MGLL MIF MITF MLC1 MLEC MLH1 MLYCD MME MMP1 MMP10 MMP13 MMP15 MMP2 MMP3 MMP8 MMP9 MMRN1 MPDZ MPL MPP2 MPP3 MPPE1 MPZ MPZL1 MRTFA MS4A6A MSH2 MSRA MST1R MSX1 MSX2 MTHFD1 MTMR12 MTOR MTTP MUC4 MVP MX2 MYCBP2 MYH10 MYH11 MYH13 MYH9 MYO18B MYO3A MYO5B NADSYN1 NALCN NAPA NAPEPLD NAPG NAT2 NBEAL2 NBN NCALD NCAM1 NCAN NCBP2 NCDN NCOA2 NCOA7 NCOR2 NCS1 NDE1 NDOR1 NDP NDST3 NDUFAB1 NDUFS1 NDUFS7 NDUFV2 NECTIN1 NECTIN2 NECTIN3 NEFH NEFM NEGR1 NEK6 NELFCD NEO1 NES NET1 NETO1 NETO2 NEUROD1 NEUROD2 NFASC NFAT5 NFATC2 NFE2L2 NFIX NFKB1 NFKB2 NFYB NKX2-1 NMRK1 NNMT NOD2 NONO NOS2 NOS3 NOTCH1 NOTCH2 NOTCH3 NOTCH4 NOVA1 NOVA2 NPAS3 NPHP1 NPPA NPPB NPR1 NPR2 NPR3 NPS NPSR1 NPTX1 NQO1 NQO2 NR1D1 NR1H4 NR1I2 NR1I3 NR2F2 NR2F6 NR3C1 NR4A1 NR4A3 NRG2 NRG3 NRGN NRIP1 NRN1 NRP1 NSMCE2 NSUN2 NSUN4 NT5C2 NT5E NTS NTSR1 NTSR2 NUBPL NUDT3 NUFIP1 NUMB NUMBL NXN NXPH2 NXPH3 OBSL1 OGG1 OLIG2 OLR1 OPA1 OPN4 OR2K2 ORM1 OSM OTX2 OXA1L OXER1 P2RX1 P2RX7 P2RY1 PABPC4L PADI2 PADI4 PAG1 PAICS PAK2 PAK3 PAK5 PALB2 PAM PAPPA PARD3 PARD6B PARK7 PARL PAWR PAX7 PAX8 PBK PBRM1 PBX1 PC PCK1 PCLO PCM1 PCNA PCNT PCP4 PCSK1 PCSK5 PCSK9 PCYT1A PDCD1 PDE10A PDE11A PDE1A PDE2A PDE4D PDE5A PDE6A PDE6C PDE7B PDE9A PDGFB PDGFRB PDLIM5 PDPR PDXK PDYN PDZD2 PEA15 PEMT PENK PER3 PGD PGP PGR PHF6 PHGDH PHLPP1 PHOX2B PI4K2B PI4KA PIAS2 PICALM PICK1 PIGA PIK3C2A PIK3C2G PIK3C3 PIK3CB PINK1 PIP4K2A PIP5K1B PITX2 PIWIL2 PKD1 PKP1 PLA2G1B PLA2G2A PLA2G4A PLA2G4B PLA2G4C PLA2G4D PLA2G6 PLA2G7 PLAA PLAT PLCB2 PLCB4 PLCD4 PLCE1 PLCG1 PLCG2 PLD1 PLD2 PLEK PLP1 PLXNA2 PLXNB1 PMCH PMP22 PNMA2 PNMT PNPLA3 PNPO POLE POMT1 POMT2 POU1F1 POU3F2 POU3F3 PPARA PPARD PPARG PPARGC1A PPARGC1B PPM1A PPP1R15A PPP1R2 PPP2CA PPP2R2A PPP2R2B PPP2R2C PPP3CA PPP3CB PPP3CC PPP3R1 PPP3R2 PPT1 PQBP1 PRDM1 PRDM2 PRDX2 PREB PREP PRKAA1 PRKAA2 PRKAB1 PRKACG PRKAG1 PRKAG2 PRKAG3 PRKAR1A PRKAR2A PRKAR2B PRKCA PRKCE PRKCG PRKCH PRKCQ PRKCZ PRKG1 PRNP PROKR2 PROM1 PRPF6 PRR5 PRRT2 PRSS16 PSEN1 PSEN2 PSMB6 PSMB7 PSMD4 PSMD9 PTCH1 PTGDR PTGDS PTGER4 PTGFR PTGS1 PTH PTK2B PTK7 PTN PTPN21 PTPN22 PTPRA PTPRD PTPRF PTPRG PTPRO PTPRR PTPRU PTTG1 PVALB PVR QKI RAB2A RAB3A RAB3GAP2 RAB40AL RACK1 RAD1 RALGDS RAN RANBP1 RANBP9 RANGAP1 RAPGEF3 RAPGEF6 RASA1 RASD2 RASGRF2 RCAN1 RDH8 REEP5 RELA REST RET RFC4 RFFL RFX4 RGMA RGN RGS1 RGS10 RGS12 RGS16 RGS18 RGS2 RGS4 RGS5 RGS8 RGS9 RHAG RHCG RHD RHEB RHOA RIPK1 RIPK4 RIT2 RLN1 RLN3 RNF128 RNF213 RNF5 ROCK1 ROCK2 ROR1 RORB RPGRIP1L RPH3A RPLP0 RPS6 RPS6KA1 RPS6KB1 RPTOR RREB1 RRM2B RTN4 RTN4R RUNX1 RUNX3 RXFP3 RXFP4 RYR2 S100A10 S100B S1PR1 SAFB SAT1 SCAP SCARA3 SCARB1 SCGB1A1 SCN1B SCN2B SCN3A SCN5A SCN9A SCT SDC1 SDC3 SDCBP SDCBP2 SDCCAG8 SDHB SELE SELENBP1 SEMA3A SEMA3D SEMA6A SEMA6B SEMA6C SERPINA1 SERPINA6 SET SETD1A SEZ6 SFN SGCE SH3PXD2A SHMT2 SHOX SIGMAR1 SIM1 SIM2 SIPA1L1 SIRT1 SIRT5 SLAMF1 SLC10A1 SLC12A2 SLC12A5 SLC15A1 SLC16A2 SLC17A1 SLC17A3 SLC17A6 SLC17A7 SLC17A8 SLC18A1 SLC18A2 SLC18A3 SLC1A2 SLC1A4 SLC1A5 SLC1A6 SLC1A7 SLC22A3 SLC22A4 SLC22A6 SLC23A3 SLC24A3 SLC24A5 SLC25A5 SLC26A4 SLC26A6 SLC28A1 SLC28A2 SLC29A1 SLC29A2 SLC2A1 SLC2A2 SLC2A3 SLC2A4 SLC2A9 SLC30A3 SLC30A8 SLC38A1 SLC39A3 SLC39A4 SLC39A8 SLC39A9 SLC4A3 SLC4A4 SLC5A4 SLC6A11 SLC6A12 SLC6A13 SLC6A20 SLC6A5 SLC6A7 SLC6A9 SLC7A10 SLC7A4 SLC9A1 SLC9A3 SLCO3A1 SLITRK1 SLITRK2 SLITRK6 SMAD4 SMARCA2 SMARCA4 SMARCB1 SMARCC1 SMARCE1 SMC1A SMC3 SMN1 SMOX SMPD1 SMS SNAP23 SNAP29 SNCA SNPH SOAT1 SOD2 SORCS2 SORL1 SOS1 SOX10 SP100 SP4 SP8 SPARC SPARCL1 SPG11 SPG21 SPRED2 SPTB SPTLC3 SQSTM1 SRA1 SREBF1 SREBF2 SRPX2 SRR SST SSTR1 SSTR2 SSTR3 SSTR4 SSTR5 ST18 ST3GAL1 ST3GAL6 ST6GALNAC3 STAC STAG2 STAP2 STAT1 STAT3 STAT4 STH STIM1 STIP1 STK11 STK17A STK24 STMN1 STX2 STX7 SULF1 SULT4A1 SV2A SV2B SV2C SYNDIG1 SYNGR1 SYNJ1 SYNJ2 SYP SYT1 SYT11 SYT2 SYT4 TAAR6 TAC3 TACC2 TACR1 TACR2 TACR3 TAL1 TAP1 TAPBP TARDBP TBC1D1 TBC1D24 TBP TBX2 TBX21 TBX4 TBX5 TBXAS1 TCF12 TCF7L1 TCN1 TCOF1 TCP1 TDP2 TEAD4 TEC TEF TENM4 TENT5A TF TFAP2B TFCP2 TFDP1 TFPI2 TFRC TGFBR1 TGFBR2 TGIF1 TGM2 THAP1 THRB TIMELESS TIMP1 TIMP2 TIMP3 TIMP4 TIPIN TIRAP TJP1 TLR2 TLR4 TLR5 TLR9 TMEM132D TMEM18 TNFAIP3 TNFRSF10A TNFRSF13B TNFRSF1A TNFRSF1B TNFRSF21 TNFSF14 TNFSF4 TNIK TNK2 TNNI3K TNR TNXB TOB1 TOM1 TOMM40 TOR1A TOX3 TP53 TPSG1 TPT1 TRAF1 TRAF6 TRANK1 TRAP1 TRDN TRH TRHR TRIB1 TRIB3 TRIM9 TRPA1 TRPC3 TRPC4 TRPM2 TRPM7 TRPS1 TRPV4 TSHR TSNARE1 TSNAX TSPAN8 TTC1 TTC3 TTR TUBA1A TUBA8 TUBB TUBGCP6 TWIST1 TXN TXNDC5 TYMS UBC UBE2D1 UBR1 UCN UCN2 UCP2 UCP3 UFD1 UGDH UGT1A1 UGT1A3 UGT1A4 UGT1A6 UGT1A9 UGT2B7 UHMK1 UNC5C UPF3A UQCRC2 USP34 USP4 USP46 USP7 UTRN VAMP1 VAMP2 VAMP3 VAPA VAV2 VAV3 VCAM1 VCAN VCX3A VDAC1 VDAC2 VDR VHL VIPR2 VPS33B VPS45 VRK2 VSNL1 VWF WDR1 WDR11 WIF1 WNT2B WNT7A WRN WT1 WWC1 XBP1 XKR4 XRCC1 XRCC4 YBX1 YWHAG YWHAH YWHAQ YY1 ZBTB21 ZBTB32 ZC3H13 ZDHHC1 ZDHHC8 ZDHHC9 ZEB1 ZEB2 ZFAND6 ZFHX3 ZFPM2 ZFY ZFYVE26 ZMYM3 ZNF202 ZNF365 ZNF395 ZNF74

Column: 12864_2017_3667_MOESM13_ESM.xlsx-GSE18123gpl570_NBC_significant-Differentially_expressed_NBC_in_the_dataset_GSE18123gpl570
Genes (1209): ABCB6 ABCC1 ABCC5 ABCC9 ABCD3 ABCD4 ABCG2 ACACA ACACB ACADM ACAP2 ACE ACHE ACLY ACOX3 ACP1 ACSL4 ACSL6 ACSM1 ACSS3 ACTN2 ACVR1 ACVR1B ADAM10 ADAM15 ADAM17 ADAM22 ADAM28 ADAMTS1 ADCY2 ADCY3 ADCY6 ADCY7 ADCY9 ADCYAP1R1 ADGRA3 ADGRB2 ADGRG6 ADGRL3 ADGRV1 ADIPOQ ADRA1A ADRA1D ADRA2B ADRA2C ADRB1 ADRB3 ADSS2 AFF1 AFG3L2 AGT AGTR1 AGXT2 AHCY AHR AIRE AJAP1 AKAP1 AKAP13 AKAP9 AKR1C1 AKR1C2 AKR1C4 AKR1D1 AKT1 AKT2 AKTIP ALDH1A1 ALDH2 ALDH3A2 ALG13 ALOX5 AMBP ANKH ANO2 ANO3 ANPEP ANXA5 AP3B1 AP3B2 AP4B1 APBA1 APBA3 APBB2 APOA5 APOB APOC3 APOL4 APOL6 APPL1 AQP4 ARHGAP18 ARHGEF11 ARHGEF5 ARID1A ARID4A ARID4B ARNT ARPP21 ARRB2 ARVCF ASB13 ASCL1 ASPM ASXL1 ATF2 ATF4 ATF5 ATM ATN1 ATP13A4 ATP1A1 ATP1A2 ATP1B1 ATP2A2 ATP2B1 ATP2B3 ATP2B4 ATP7A ATXN2L ATXN3 AVPR2 AXIN1 AXIN2 B3GALNT2 B3GAT1 BAAT BABAM2 BACE1 BACE2 BBS9 BCAN BCL2L14 BCR BDKRB1 BDKRB2 BHLHE40 BHLHE41 BICD2 BLK BMAL1 BMAL2 BMP15 BMP2 BMP4 BMP6 BMP7 BMPR2 BNIP2 BNIP3L BRAP BRCA1 BRD1 BSN C5 C9orf72 CA2 CACNA1A CACNA1E CACNA2D1 CACNB4 CACNG2 CAD CADM3 CALCA CALCB CALCOCO1 CALHM1 CAMK1 CAMK2A CAMK2G CAMKV CASKIN1 CASP8 CAT CBL CBR1 CCDC6 CCDC60 CCDC88A CCKAR CCKBR CCN4 CCNC CCNG2 CCR2 CD14 CD2AP CD34 CD36 CD3E CD40 CD46 CD48 CD55 CDC25A CDC42 CDH12 CDH13 CDH17 CDH7 CDK5R1 CDKN1A CDKN2A CDKN2B CDKN2C CEACAM21 CEACAM6 CELF1 CELF2 CELSR1 CENPC CERT1 CES1 CFB CGNL1 CHAT CHGA CHI3L1 CHKB CHL1 CHRM1 CHRM4 CHRNA1 CHRNA2 CHRNA3 CHRNA9 CHRNB2 CHRNB4 CHRND CHRNE CHRNG CIITA CIT CLASP2 CLCN2 CLCN3 CLCN4 CLCN7 CLDN11 CLDN5 CLINT1 CLIP1 CLSTN2 CMYA5 CNBP CNKSR2 CNNM2 CNP CNTFR CNTN1 CNTN2 CNTNAP1 COL25A1 COL2A1 COL4A4 COL5A1 COL6A1 COL7A1 CORO1A CORT CPAP CPD CPLX1 CPM CPS1 CPT1A CPVL CR1 CRAT CRBN CREB1 CREB3 CRELD1 CREM CRH CRHBP CRHR2 CRIPT CRLF2 CRY1 CSF2 CSF2RA CSF2RB CSH2 CSMD2 CSNK1G2 CSNK2A1 CSPG5 CTLA4 CTNNA1 CTNND1 CTNND2 CTSD CUL4B CUL7 CUX1 CXCL16 CYBB CYFIP2 CYLD CYP1A2 CYP26B1 CYP27B1 CYP2A6 CYP2B6 CYP2C19 CYP2C8 CYP2C9 CYP2E1 CYP3A5 CYP3A7 DAAM1 DAB2 DAXX DBI DBP DCC DCLK1 DDR1 DDR2 DDX6 DGCR8 DGKB DGKH DGKI DHFR DICER1 DKK4 DLG1 DLG5 DLGAP1 DLGAP4 DNMT1 DNMT3A DOCK1 DOK5 DPY19L3 DPYSL2 DROSHA DSE DSP DTNA DUSP1 DUSP6 DYM DYNC1H1 EBF1 EBF2 EDN1 EDN2 EDN3 EDNRA EDNRB EEF1A1 EFHC1 EFNB2 EFTUD2 EGFR EGR1 EGR4 EHMT2 EIF2AK4 EIF3H EIF4EBP1 EIF4G3 ELAVL2 ELN ELP3 ELP4 EMX2 EN1 ENPEP ENPP1 EPHA1 EPHA3 EPHA5 EPHB1 EPOR ERBB3 ERBIN EREG ESCO2 ESS2 ETS2 ETV5 ETV6 F5 FA2H FAAH FABP4 FADS1 FAS FBN1 FBXL3 FBXO45 FCGR2A FEZ1 FGF1 FGF14 FGF9 FGFBP1 FGFR1 FGFR2 FGFR3 FHOD3 FKBP5 FKRP FLCN FLNA FLNB FLRT3 FLT3 FMO3 FN1 FOS FOXC1 FOXO3 FREM3 FRZB FSHR FSTL1 FXN FXR1 FXYD6 FYTTD1 FZD3 GAB1 GABARAP GABRB2 GABRE GABRG2 GABRR1 GADD45A GAL GALC GALR3 GATA1 GATA4 GCLC GCLM GDF2 GDF9 GGT1 GHRHR GIT1 GLI2 GLI3 GLP1R GLRB GLS GLS2 GLUD1 GLUD2 GLUL GMFB GNA11 GNA12 GNA13 GNAL GNAQ GNB3 GNG2 GNL3 GNPAT GNRH2 GNRHR GOLPH3 GPBAR1 GPC1 GPC3 GPR176 GPR50 GPRIN2 GRB10 GRIA1 GRIA2 GRIA4 GRIK1 GRIK5 GRIN2C GRIN2D GRK2 GRK5 GRK6 GRM3 GRN GRP GSK3A GSS GSTA1 GSTA4 GSTM4 GSTZ1 GTF2H1 GTF2IRD1 GULP1 GYS2 H1-5 HABP2 HACD2 HCN4 HDAC11 HDAC2 HDAC5 HDAC9 HDC HIF1A HINT1 HIPK3 HK1 HLA-C HLA-DOA HLA-DQA1 HLA-DQB1 HLA-E HMGA2 HMGB1 HMGCS2 HNF1A HNF4A HNMT HNRNPU HOMER3 HP HPS4 HPSE HRH1 HRH3 HSD17B1 HSD17B12 HSD3B1 HSP90B1 HSPA1L HSPA4 HSPA5 HSPA8 HSPD1 HSPG2 HTRA1 HTT ICOSLG IDE IDH1 IDO2 IFNA1 IFNAR1 IFNGR1 IFT54 IGF1R IGF2BP2 IGF2R IGFBP1 IKBKE IKZF1 IL10RA IL11 IL12RB1 IL13 IL17A IL17RA IL18BP IL1A IL1R1 IL21 IL24 IL3RA IL4R IL6R IMPA1 IMPDH2 INHA INHBA INPP4B INSIG2 INSR IRS1 IRS2 ISL1 ITGA1 ITGA8 ITGAM ITGAV ITGB1 ITGB2 ITGB8 ITK ITPR2 JAG1 JAG2 JAK2 KALRN KCNE1 KCNE2 KCNH2 KCNH5 KCNH7 KCNIP4 KCNJ5 KCNJ6 KCNJ9 KCNQ1 KCTD12 KCTD7 KDR KHDRBS3 KIAA0319 KIF13A KIF1A KIF2A KIF3A KLF13 KLF5 KLF6 KMT2A KPNA1 KPNA3 KRAS KRIT1 KSR2 LARGE1 LDHB LDLR LEF1 LIF LIFR LIN7C LMO4 LMX1A LPAR1 LPL LRP1 LRPAP1 LRRC15 LRRK2 LRRTM1 LRRTM4 LSM1 LTA4H LYN MAGI1 MAGI2 MAP1A MAP2K5 MAP3K3 MAP3K7 MAPK14 MAPK4 MAPK8 MAPK8IP1 MAT1A MAT2A MAX MB MBD2 MC2R MC5R MCAT MCHR2 MCL1 MDK MDM2 MDM4 ME2 MEGF10 MEIS1 MIF MITF MME MMP1 MMP15 MMP2 MMP9 MMRN1 MPL MPP2 MPPE1 MPZL1 MRTFA MS4A6A MSH2 MSX1 MSX2 MTMR12 MTTP MUC4 MVP MYCBP2 MYH11 MYH13 MYH9 MYO3A MYO5B NADSYN1 NALCN NAPA NAPEPLD NAT2 NBEAL2 NBN NCAM1 NCBP2 NCOA2 NCOA7 NCOR2 NCS1 NDE1 NDOR1 NDST3 NDUFS1 NDUFS7 NECTIN1 NEFM NEGR1 NEK6 NEO1 NET1 NETO1 NETO2 NEUROD1 NFASC NFATC2 NFE2L2 NFIX NFKB1 NFKB2 NFYB NKX2-1 NNMT NOD2 NONO NOS2 NOTCH1 NOTCH2 NOTCH3 NOTCH4 NOVA1 NOVA2 NPAS3 NPHP1 NPPB NPR1 NPR2 NQO1 NQO2 NR1H4 NR1I2 NR1I3 NR2F2 NR2F6 NR3C1 NR4A1 NR4A3 NRG2 NRIP1 NRP1 NSMCE2 NSUN2 NSUN4 NT5C2 NT5E NTSR1 NUDT3 NUFIP1 NUMB NUMBL NXN NXPH2 NXPH3 OBSL1 OGG1 OLIG2 OPA1 OPN4 OR2K2 ORM1 OSM OTX2 OXER1 P2RX1 P2RX7 PABPC4L PADI2 PADI4 PAG1 PAK2 PAK3 PAK5 PALB2 PAM PAPPA PARD6B PARK7 PARL PAWR PAX7 PAX8 PBRM1 PCLO PCM1 PCNT PCSK1 PCSK5 PDE10A PDE11A PDE1A PDE2A PDE4D PDE5A PDE7B PDE9A PDGFB PDLIM5 PDPR PDXK PDYN PEMT PENK PGD PHF6 PHGDH PI4K2B PI4KA PIAS2 PICALM PIGA PIK3C2A PIK3C2G PIK3C3 PIK3CB PINK1 PIP4K2A PIP5K1B PKP1 PLA2G1B PLA2G4A PLA2G4C PLA2G6 PLA2G7 PLAA PLCB2 PLCB4 PLCE1 PLCG2 PLD1 PLEK PLXNA2 PLXNB1 PNMA2 PNMT PNPLA3 POMT1 POMT2 POU1F1 POU3F2 POU3F3 PPARA PPARGC1A PPARGC1B PPM1A PPP1R2 PPP2R2A PPP2R2B PPP2R2C PPP3CA PPP3CB PPP3R1 PPT1 PRDM1 PRDM2 PRDX2 PREP PRKAA1 PRKAA2 PRKAG2 PRKAR1A PRKAR2B PRKCA PRKCE PRKCH PRKCQ PRKG1 PRNP PROKR2 PROM1 PRR5 PRSS16 PSEN1 PSMD4 PSMD9 PTCH1 PTGDR PTGER4 PTGS1 PTN PTPN21 PTPN22 PTPRA PTPRD PTPRF PTPRG PTPRO PTPRR PTPRU PTTG1 PVR QKI RAB2A RAB3A RAB3GAP2 RAB40AL RACK1 RAD1 RALGDS RAN RANBP9 RAPGEF6 RASA1 RASD2 RASGRF2 RCAN1 RDH8 REEP5 RELA REST RET RFFL RGMA RGN RGS10 RGS12 RGS16 RGS18 RGS2 RGS4 RGS5 RGS8 RHAG RHCG RHD RHEB RHOA RIPK1 RLN3 RNF128 RNF213 RNF5 ROCK1 ROCK2 ROR1 RORB RPH3A RPS6 RPS6KB1 RREB1 RRM2B RTN4 RTN4R RUNX1 RXFP3 RYR2 S1PR1 SAFB SAT1 SCARA3 SCARB1 SCGB1A1 SCN2B SCN5A SDC1 SDC3 SDCBP SDCBP2 SDCCAG8 SELE SELENBP1 SEMA3A SEMA3D SEMA6A SEMA6B SERPINA1 SET SEZ6 SFN SGCE SHMT2 SIM1 SIM2 SIRT1 SIRT5 SLAMF1 SLC10A1 SLC12A2 SLC15A1 SLC17A3 SLC17A6 SLC17A7 SLC18A2 SLC1A2 SLC1A4 SLC1A5 SLC1A7 SLC22A3 SLC22A6 SLC24A5 SLC28A1 SLC29A1 SLC29A2 SLC2A1 SLC2A2 SLC2A3 SLC2A4 SLC30A3 SLC30A8 SLC38A1 SLC39A3 SLC39A4 SLC39A8 SLC39A9 SLC4A4 SLC5A4 SLC6A11 SLC6A13 SLC6A20 SLC6A5 SLC6A9 SLC7A10 SLC7A4 SLC9A1 SLC9A3 SLITRK2 SLITRK6 SMAD4 SMARCA2 SMARCA4 SMARCB1 SMARCC1 SMARCE1 SMC1A SMC3 SMOX SMPD1 SMS SNAP23 SNAP29 SOAT1 SOD2 SORCS2 SORL1 SOS1 SOX10 SP100 SP4 SPARCL1 SPG11 SPG21 SQSTM1 SRA1 SREBF2 SRPX2 SRR SSTR1 SSTR2 SSTR3 SSTR4 ST18 ST3GAL6 STAC STAG2 STAP2 STAT3 STH STK11 STK24 STMN1 STX2 STX7 SULF1 SULT4A1 SV2A SV2B SYNGR1 SYNJ1 SYNJ2 SYP SYT1 SYT2 TAC3 TACC2 TACR2 TACR3 TAL1 TARDBP TBC1D1 TBX2 TBX4 TBX5 TBXAS1 TCF12 TCF7L1 TCOF1 TCP1 TDP2 TEAD4 TEC TEF TENT5A TF TFAP2B TFCP2 TFDP1 TFRC TGFBR1 TGFBR2 TGIF1 TGM2 THAP1 THRB TIMP2 TIMP3 TIRAP TLR2 TLR4 TLR5 TLR9 TNFRSF13B TNFRSF1A TNFSF4 TNIK TNR TNXB TOB1 TOR1A TOX3 TP53 TPSG1 TPT1 TRAP1 TRIB1 TRIB3 TRPA1 TRPM2 TRPM7 TRPS1 TSHR TSNARE1 TSNAX TSPAN8 TTC3 TTR TUBA8 TUBGCP6 TWIST1 TXN UBE2D1 UBR1 UCN2 UCP2 UCP3 UHMK1 UNC5C UPF3A USP34 USP4 USP46 USP7 UTRN VAMP1 VAMP2 VAMP3 VAPA VAV2 VAV3 VCAM1 VCAN VDR VIPR2 VPS45 VRK2 VSNL1 VWF WDR1 WDR11 WNT2B WRN WT1 WWC1 XBP1 XRCC4 YBX1 YWHAG YWHAH YY1 ZBTB21 ZBTB32 ZC3H13 ZDHHC1 ZDHHC8 ZDHHC9 ZEB1 ZEB2 ZFAND6 ZFHX3 ZFY ZFYVE26 ZMYM3 ZNF365 ZNF395 ZNF74

Column: 12864_2017_3667_MOESM13_ESM.xlsx-GSE25507_NBC_significant-Differentially_expressed_NBC_in_the_dataset_GSE25507
Genes (690): ABCB6 ABCC6 ABCD4 ACACB ACAN ACAP2 ACE ACP1 ACSL6 ACSM1 ACTN2 ACVR1B ADAM10 ADAM17 ADAM22 ADAMTS1 ADCY2 ADCY6 ADCY9 ADCYAP1R1 ADGRB2 ADGRB3 ADGRG1 ADGRV1 ADORA1 ADRB3 AFF1 AHSG AJAP1 AKAP13 AKAP5 AKAP9 AKR1C1 AKR1C2 AKR1C3 AKR1D1 AKT1 AKT2 AMBP AMH ANGPT1 ANKH ANO2 ANPEP ANXA7 AP3M2 AP4B1 APBB2 APOA4 APOA5 APOB APOC3 APOL4 APOL5 ARHGEF11 ARID1A ARID4A ARNT ARVCF ASCL1 ASPM ASXL1 ATF2 ATF5 ATF7IP ATN1 ATP13A4 ATP2A2 ATP2B1 ATP7A ATXN3 AVPR2 B3GALNT2 BACE1 BAD BAG1 BCAN BCR BDKRB2 BICD2 BLK BMP4 BMP7 BMPR2 BRAP BTG2 C5 CA3 CACNA1E CACNA2D4 CACNG3 CACNG5 CADM3 CALCA CALCB CALHM1 CAMK1D CAMKK2 CAMKV CASP8 CBL CCDC6 CCDC88A CCKAR CCNC CCND2 CCNG2 CCR2 CCR5 CD14 CD274 CD34 CD36 CD40 CDC25A CDC42 CELF1 CELF2 CERT1 CHAT CHGB CHKB CHRNA2 CHRNA3 CHRNA6 CHRNB2 CHRND CHRNG CHST2 CLCN2 CLDN11 CLIP1 CLSTN2 CNBP CNOT3 CNTFR CNTN1 CNTN2 COL4A4 COL5A1 COL6A1 COL6A2 COL7A1 CORO1A CPD CPM CPT1A CPVL CR1 CREB1 CRELD1 CRHR1 CSF2RA CSH2 CSMD2 CSNK1G2 CSNK2A1 CSPG5 CSTB CTNNA1 CTSD CUL4B CUX1 CXCL16 CYBA CYBB CYP1A2 CYP27B1 CYP2A6 CYP2B6 CYP2E1 CYP2R1 CYP3A4 CYP3A7 DAAM1 DAB2 DAG1 DCC DDIT3 DDR1 DDR2 DDX6 DET1 DGCR8 DICER1 DLGAP1 DLGAP4 DOCK1 DOK5 DPP4 DSE DTNA DYM DYNC1H1 EEF1A1 EGFR EGR1 EGR3 EGR4 EHMT2 EIF3D EIF4EBP1 ELN ELOVL4 ELP3 EPHA1 EPHB1 EPHX1 EPO ERBB3 ESS2 ETS2 ETV5 ETV6 F5 FAH FAS FASN FBN1 FBXL3 FCGR2A FEZ1 FGF1 FGF2 FGF9 FGFR1 FGFR2 FKBP5 FLCN FLNC FLRT2 FLRT3 FN1 FOXO3 FZD2 FZD3 FZD9 GAB1 GABARAP GALC GALR1 GATA1 GATA4 GATA5 GCK GCLM GDF2 GDF9 GDNF GGT1 GH1 GIPR GIT1 GJA8 GLI2 GLP1R GLUL GMFB GMPS GNAI2 GNAL GNB3 GNPAT GPBAR1 GPC1 GPHA2 GPR17 GPR176 GPR6 GPX3 GRB2 GRIA1 GRIK1 GRIK4 GRIK5 GRIN2C GRIN3A GRIN3B GRK2 GRK5 GRM2 GRN GRP GSR GSS GTF2H1 GTF2IRD1 GULP1 HCN4 HDAC10 HDAC11 HDAC9 HDC HIPK3 HLA-DOA HLA-E HMGA2 HNF1A HNF4A HNMT HNRNPU HOMER2 HOMER3 HPSE HRH3 HSPA1L HSPA8 HTR1F ICAM1 ICOSLG IDE IDH1 IFNAR1 IFNGR1 IFT54 IGF1R IGF2R IGFBP7 IKZF1 IL11 IL13 IL17RA IL18BP IL23R IL2RB IL6R IMPDH2 INHA INHBA ITGA9 ITGAM ITGB1 ITGB8 ITPR2 JAG1 KALRN KCNAB1 KCNE1 KCNE2 KCNH1 KCNH2 KCNJ5 KCNJ6 KCTD7 KIAA0319 KIF13A KIF3A KMT2A KPNA1 KPNA3 KREMEN1 LIN7C LPAR1 LPO LRRK2 LRRTM1 LRRTM2 LYN MAP1B MAP3K7 MAPK14 MAPK4 MAPK8 MAT1A MATK MAX MC1R MC5R MCAT MCL1 MEGF10 MGLL MLC1 MME MMP10 MMP15 MMP2 MMP9 MPP2 MPPE1 MPZ MTOR MUC4 MX2 MYCBP2 MYH13 NALCN NAPA NBN NCAM1 NCAN NCDN NCOA2 NCOA7 NCOR2 NDE1 NDOR1 NECTIN1 NEFH NEK6 NET1 NETO2 NFASC NFAT5 NFATC2 NFE2L2 NFIX NFKB2 NNMT NOD2 NOTCH1 NOTCH2 NOTCH3 NOTCH4 NPHP1 NPPA NPPB NPR1 NPR2 NR1I2 NR2F2 NR3C1 NR4A1 NR4A3 NRG2 NRIP1 NRP1 NTS NUDT3 NUMB NXPH2 OBSL1 OGG1 OPA1 OSM PAG1 PAK2 PAK5 PAPPA PARD3 PARK7 PAWR PAX8 PBRM1 PCLO PCM1 PCNT PCSK5 PCSK9 PDE10A PDE11A PDE1A PDE2A PDE4D PDE5A PDE6C PDGFB PDLIM5 PDPR PDXK PDYN PEA15 PENK PER3 PHLPP1 PICALM PIGA PIK3C2A PIK3C3 PIK3CB PINK1 PIP4K2A PIWIL2 PKD1 PKP1 PLA2G1B PLA2G4C PLA2G4D PLAA PLCE1 PLCG1 PLD1 PLD2 PLEK PNMA2 PNMT PNPLA3 POMT2 POU3F2 PPARGC1A PPARGC1B PPM1A PPP2R2A PPP2R2C PPP3CA PPP3CB PPP3R1 PQBP1 PRDM1 PRDM2 PRDX2 PREP PRKAA1 PRKAA2 PRKAG2 PRKAR1A PRKCE PRKCG PRKCH PRKG1 PSEN1 PSEN2 PSMB7 PSMD4 PTGDR PTK7 PTN PTPN21 PTPRF PTPRG PTPRO PTPRU PVR QKI RAB2A RAB3GAP2 RAD1 RALGDS RCAN1 REEP5 RELA RET RFFL RGS10 RGS12 RGS18 RGS8 RHD RLN1 RNF213 ROCK2 ROR1 RPGRIP1L RPS6 RPS6KB1 RREB1 RRM2B RUNX3 SAFB SAT1 SCARB1 SCN2B SCN3A SCT SDC1 SELENBP1 SEMA3A SEMA6B SETD1A SH3PXD2A SHMT2 SIGMAR1 SIM1 SIM2 SIPA1L1 SIRT5 SLC15A1 SLC17A7 SLC17A8 SLC1A6 SLC1A7 SLC22A3 SLC22A6 SLC23A3 SLC25A5 SLC26A6 SLC28A1 SLC29A2 SLC4A4 SLC6A11 SLC6A12 SLC9A1 SLCO3A1 SMARCA2 SMARCA4 SMARCE1 SNAP23 SNAP29 SNCA SORCS2 SP100 SPG21 SPTLC3 SQSTM1 SRA1 SSTR2 SSTR3 SSTR5 ST18 ST3GAL6 ST6GALNAC3 STAG2 STAT1 STAT3 STAT4 STH STIM1 STK24 STX7 SV2C SYNGR1 SYNJ2 SYT4 TACC2 TACR1 TACR2 TAL1 TAPBP TBC1D1 TBX2 TBX21 TBX4 TBX5 TCOF1 TCP1 TDP2 TEAD4 TENT5A TFDP1 TFRC TGM2 THAP1 THRB TIMP2 TIMP3 TIRAP TJP1 TLR2 TNFRSF13B TNFRSF1A TNFRSF21 TNFSF14 TNIK TNK2 TNR TNXB TOM1 TOR1A TOX3 TP53 TPT1 TRAF1 TRAF6 TRANK1 TRH TRPS1 TSHR TSNARE1 TUBA8 TUBB TUBGCP6 UBC UBR1 UCN2 UPF3A USP4 USP7 UTRN VAMP3 VCAN VDR VHL VIPR2 VPS45 VWF WDR1 WRN WWC1 XRCC4 YY1 ZBTB21 ZC3H13 ZDHHC1 ZDHHC9 ZEB1 ZEB2 ZFHX3 ZMYM3 ZNF365 ZNF74

Column: 12864_2017_3667_MOESM13_ESM.xlsx-GSE42133_NBC_significant-Differentially_expressed_NBC_in_the_dataset_GSE42133
Genes (297): ABCG1 ACACB ACSL4 ACSL6 ACVR1 ADAM10 ADAM17 ADAMTS4 ADCY9 ADCYAP1R1 ADGRV1 ADRA1A AFF1 AFG3L2 AGER AGO1 AGTR1 AHCY AKR1C3 AKT1 AKTIP ALDH3A2 ALG13 ALOX12 ALOX5 ANGPT1 ANXA7 AP3M1 APOL2 APPL1 ARID1A ARID4A ASB13 ATM ATN1 ATP1B1 ATP2B4 AXIN1 B3GAT1 BCL2L14 BCL9 BCR BMP2 BMPR2 BRCA1 BRD1 C1QB C9orf72 CABIN1 CACNA1A CACNG5 CAMK1D CBL CCDC6 CCR6 CD274 CD3E CDC42 CGNL1 CHGA CIT CNBP CREB3 CREM CRIPT CRY2 CSNK1G2 CYFIP2 CYP1A2 CYP24A1 CYP2B6 CYREN DAB2 DAG1 DBI DBP DDX6 DGCR8 DICER1 DLG5 DLGAP4 DOCK1 DVL2 DYM EEF1A1 EIF3D EIF3H ELOVL4 EPHA1 EPM2A EPOR ESS2 EXOSC3 FA2H FBXL3 FCGR1A FEZ1 FGF9 FKRP FKTN FTO FTSJ1 FXR1 FYTTD1 GABRE GABRG2 GBA1 GCLC GDF7 GDI1 GDNF GFRA1 GLRB GNA12 GNAI2 GNAL GNPDA2 GRIA4 GRM3 GSR GSTA3 GSTM3 GTF2H1 HACD2 HAPLN2 HCN2 HDAC3 HK1 HMGB1 HNRNPU HOMER2 HPS4 HRH4 HSD3B2 HSPA1L HSPA4 HSPA5 IDH2 IGF2BP2 IL12B IL19 IRF5 IRS2 ITGA1 KCNH2 KCTD12 KCTD7 KIF2A KLF5 KLF6 KREMEN1 LARGE1 LDHA LDHB LEF1 LRPAP1 LYRM4 MAB21L1 MAP1A MAPK4 MBD2 MDK MDM2 ME2 MEGF10 MLEC MLH1 MMP2 MPDZ MPL MVP MYCBP2 MYH9 NCALD NCBP2 NCOR2 NDE1 NDUFS1 NECTIN3 NEK6 NFIX NFYB NPPB NRP1 OPA1 OR2K2 PAK2 PAK3 PDE1A PDE5A PDGFB PEMT PGP PGR PHLPP1 PI4K2B PIAS2 PIP4K2A PLCG1 POMT2 PPARG PPP1R2 PPP2R2B PPP3CB PQBP1 PRDM2 PRKAA1 PRKAG1 PRKCA PRKCH PRKCQ PRKG1 PRNP PTGFR PTGS1 PTH PTK2B PTPRA PTPRF PVALB RAB3GAP2 RAD1 RANBP9 RAPGEF6 RASD2 RFFL RGMA RNF213 ROCK1 ROR1 RUNX1 RUNX3 S100A10 SCN3A SCN5A SEMA6B SERPINA1 SET SETD1A SH3PXD2A SIGMAR1 SIRT5 SLC24A3 SLC28A1 SLC29A2 SLC38A1 SLC39A8 SLITRK1 SLITRK6 SMARCA2 SMPD1 SRA1 SREBF1 SSTR1 STAP2 STAT4 STK24 STX7 SULT4A1 TAC3 TAL1 TAP1 TBC1D1 TBC1D24 TCOF1 TEF TGFBR2 TGIF1 TLR5 TMEM18 TNFRSF21 TNIK TOB1 TOX3 TRPM7 TRPS1 TTC3 TUBA1A TUBGCP6 UBE2D1 UFD1 UGT1A1 UGT1A6 UHMK1 UPF3A USP4 USP46 VAV3 VDAC2 VHL VIPR2 VWF WDR1 XRCC4 YWHAH YY1 ZNF395

Column: 12864_2017_3667_MOESM13_ESM.xlsx-NBC_significant_3datasets-Network-based_candidates_significantly_differentially_expressed_in_the_tree_datasets
Genes (90): ACACB ACSL6 ADAM10 ADAM17 ADCY9 ADCYAP1R1 ADGRV1 AFF1 AKT1 ARID1A ARID4A ATN1 BCR BMPR2 CBL CCDC6 CDC42 CNBP CSNK1G2 CYP1A2 CYP2B6 DAB2 DDX6 DGCR8 DICER1 DLGAP4 DOCK1 DYM EEF1A1 EPHA1 ESS2 FBXL3 FEZ1 FGF9 GNAL GTF2H1 HNRNPU HSPA1L KCNH2 KCTD7 MAPK4 MEGF10 MMP2 MYCBP2 NCOR2 NDE1 NEK6 NFIX NPPB NRP1 OPA1 PAK2 PDE1A PDE5A PDGFB PIP4K2A POMT2 PPP3CB PRDM2 PRKAA1 PRKCH PRKG1 PTPRF RAB3GAP2 RAD1 RFFL RNF213 ROR1 SEMA6B SIRT5 SLC28A1 SLC29A2 SMARCA2 SRA1 STK24 STX7 TAL1 TBC1D1 TCOF1 TNIK TOX3 TRPS1 TUBGCP6 UPF3A USP4 VIPR2 VWF WDR1 XRCC4 YY1

Column: 12864_2017_3667_MOESM13_ESM.xlsx-NBC_significant_3datasets_3_dis-Network-based_candidates_significantly_differentially_expressed_in_the_tree_datasets_and_present_in_3_or_more_disorders
Genes (24): ADAM10 ADCY9 ADCYAP1R1 AKT1 ATN1 CYP1A2 DGCR8 DLGAP4 DYM HSPA1L KCNH2 MEGF10 MMP2 NDE1 NPPB NRP1 PDE1A PPP3CB PRKG1 RNF213 SLC28A1 SLC29A2 SMARCA2 VIPR2

Column: 12864_2017_3667_MOESM7_ESM.xlsx-Anxiety_Disorder-node1
Caption: for each member of the ASD sibling group (edge summary included in Additional file **7**)  STRING edge summary for each member of the ASD sibling group. (XLSX 8411 kb)
Genes (491): AANAT ABCB1 ACE ACHE ACTN2 ADA ADCY8 ADCYAP1 ADCYAP1R1 ADH1B ADM ADORA2A ADORA2B ADORA3 ADRA1A ADRA1B ADRA1D ADRA2A ADRA2B ADRA2C ADRB1 ADRB2 AGT AGTR1 AKAP9 AKR1C1 AKR1C2 AKR1C3 ALDH2 ALDH5A1 ANK3 ANKRD20A1 ANO2 APOE APP AR ARHGAP35 ASTN1 ASTN2 ATP10A AVP AVPR1A AVPR1B AVPR2 BCL2 BDKRB1 BDKRB2 BDNF BMAL2 BRCA1 BRCA2 BTBD9 CACNA1C CALCA CALCB CALCOCO1 CAMK1 CAMK4 CAMKK2 CARTPT CAT CCK CCKAR CCKBR CCL2 CCR2 CDC42 CDH2 CHAT CHRM1 CHRM2 CHRM3 CHRM5 CHRNA1 CHRNA2 CHRNA3 CHRNA4 CHRNA5 CHRNA6 CHRNA7 CHRNB1 CHRNB2 CHRNB3 CHRNB4 CHRNE CHRNG CLINT1 CLU CNR1 CNTF CNTFR CNTN1 CNTN2 CNTN3 CNTN5 CNTN6 CNTNAP1 CNTNAP2 COMT CORT CREB1 CREM CRH CRHBP CRHR1 CRHR2 CRIPT CRY2 CTNND2 CYP2C19 CYP2D6 DAOA DBH DBI DDC DGKH DISC1 DLG1 DLG2 DLG3 DLG4 DLGAP1 DLGAP2 DLGAP4 DNAAF4 DNMT1 DOCK9 DRD1 DRD2 DRD3 DRD4 DRD5 DSCAM DTNBP1 EGF EGFR EPHB2 EREG ESR2 FGF2 FKBP5 FMR1 FZD9 GABBR1 GABBR2 GABRA2 GABRA3 GABRA5 GABRA6 GABRB1 GABRB2 GABRB3 GABRD GABRE GABRG1 GABRG2 GABRG3 GABRP GABRQ GABRR1 GABRR2 GABRR3 GAD1 GAD2 GAL GALR1 GALR2 GALR3 GCG GCH1 GCNT2 GDNF GHRH GHRHR GHRL GHSR GLO1 GLRA1 GLRA2 GLRA3 GLRB GLS2 GMFB GNB3 GNL3 GNRH1 GNRH2 GNRHR GPC6 GRIA1 GRIA2 GRIA3 GRIA4 GRIK1 GRIK2 GRIK3 GRIK4 GRIK5 GRIN2A GRIN2B GRIN3A GRIN3B GRIP1 GRK3 GRM1 GRM2 GRM3 GRM4 GRM5 GRM6 GRM7 GRM8 GRP GRPR GSTM1 GSTT1 GTF2I GTF2IRD1 HCRTR1 HCRTR2 HDAC2 HDAC5 HDAC9 HGF HOMER1 HOMER2 HOXA1 HPSE HR HTR1A HTR1B HTR1D HTR1E HTR1F HTR2A HTR2B HTR2C HTR3A HTR3B HTR3C HTR3D HTR3E HTR4 HTR5A HTR6 HTR7 HTT IDO1 IDO2 IFNLR1 IGF2 IL10 IL19 IL1A IL1B IL1RN IL2 IL4 IL6 IMMP2L IMPA2 INPP1 KCNK2 KLF6 KNG1 KRT8 L1CAM LDHA LDHB LEP LEPR LHCGR LIF LMX1A LYN MAGI2 MAOA MAOB MAPK3 MAT1A MAT2A MED12 MEIS2 MLH1 MSH2 MTHFR MTOR MTR NBEA NCAM1 NCS1 NDOR1 NDUFB6 NEUROD1 NEUROD2 NEUROG1 NGF NGFR NIPA1 NKX2-1 NLGN1 NLGN2 NOS1 NOS1AP NOS2 NOS3 NPPA NPPB NPPC NPR1 NPR2 NPS NPSR1 NPY NPY1R NPY2R NPY5R NR3C1 NR3C2 NRCAM NRG1 NRG2 NRG3 NRP1 NRXN1 NRXN3 NSF NSUN4 NTF3 NTF4 NTRK1 NTRK2 NTRK3 NTS NTSR1 NTSR2 OCA2 OLIG1 OLIG2 OPRD1 OPRK1 OPRM1 OXER1 OXT OXTR P2RX4 P2RX7 PAH PAWR PBX1 PDE11A PDE1A PDE4B PDE4D PDE9A PDYN PENK PER2 PER3 PGR PICK1 PIK3CG PLCB4 PLCD1 PLCD4 PLCG1 PLCG2 PLD1 PLD2 PLP1 PLXNA2 PMCH PNMT POMC PPP1R1B PPP3CC PRKCA PRL PRLR PRODH PRRT2 PSMD9 PTN PTPRD PYY RANGAP1 RAPGEF3 RAPGEF4 RELN RFC1 RFC4 RGS1 RGS2 RGS7 RORA S100B SAFB SAT1 SCN8A SDC2 SDK1 SDK2 SERPINA1 SERPINA6 SGCE SGIP1 SHBG SHMT1 SHMT2 SHOX SKOR1 SLC17A6 SLC18A1 SLC18A2 SLC1A1 SLC1A2 SLC1A3 SLC1A6 SLC1A7 SLC5A4 SLC6A1 SLC6A12 SLC6A13 SLC6A2 SLC6A3 SLC6A4 SLC6A5 SLC6A9 SLC7A4 SLITRK1 SLITRK5 SLTM SMOX SMS SNAP23 SNAP25 SNAP91 SNCA SOD2 SRD5A1 SST SSTR1 SSTR2 SSTR3 SSTR4 SSTR5 STMN1 STX1A STX2 SYN1 SYNJ1 SYNJ2 TAC1 TAC3 TACR1 TACR2 TBXT TEAD1 TFIP11 TH TLR4 TLR9 TMEM132D TMEM98 TNF TNFRSF1B TOMM40 TOR1A TPH1 TPH2 TRH TRHR TRIM32 TRIT1 TRPM7 TRPV1 TSC2 TSNAX TSPO TTR UBE3A UCN UCP2 UGDH VEGFA VIP VIPR1 VIPR2 WWC1 YY1 ZNF804A
